Paper: PMC7769813
Source: Rummagene, which extracts columns of genes from supplementary tables. Genes are given as human symbols even where the study used another organism, and not in the table's order.

Column: fimmu-11-580328.nxml--Summary_of_monoclonal_antibodies_and_metal_tags_used_for_mass_cytometry
Caption: cytometer (Fluidigm) as previously described (52). A detailed listing of antibodies is provided in **Table 1**  Summary of antibodies and metal tags used for mass cytometryTARGETCD45CD3CD4CD8CD25CD45RACCR7CD95NKG2DICOSCXCR34-1BBOX40LAG-3Ki67
Genes (9): FAS, TNFRSF4, PTPRC, KLRK1, CCR7, ICOS, CXCR3, CD8A, CD4
